Gene lists read by software from the paper's tables and supplementary files (Rummagene). Names were converted to human gene symbols, whatever the organism studied; row order is not kept.

Genes (7): H1-5, H1-0, H1-4, H1-10, H1-3, H1-2, H1-1
Column: ijbsv13p1008.nxml--Unified_Name
Caption: In human, **1**  Characteristics of Linker Histone VariantsH1.1H1.2H1.3H1.4H1.5(TS)H1.6H1.0(TS)H1.7(OO)H1.8(TS)H1.9H1.10

Paper: PMC5599906
